Paper: PMC13218938
Gene lists read by software from the paper's tables and supplementary files (Rummagene). Names were converted to human gene symbols, whatever the organism studied; row order is not kept.

Column: 42255_2026_1514_MOESM3_ESM.xlsx-Supplementary_Table_13-Supplementary_Table_13_-_Fibroblast_cluster_markers_in_lung_SCC_single_cell_RNA_sequencing
Genes (1393): A2M, ABCC9, ACAN, ACAP2, ACBD3, ACSL4, ACTA2, ACTB, ACTG1, ACTG2, ACTN1, ACTN4, ACTR2, ACTR3, ADAM12, ADAMTS12, ADAMTS2, ADAMTS4, ADAP2, ADD1, ADD3, ADGRA2, ADGRF5, ADIRF, ADM, AEBP1, AFG3L2, AGTRAP, AHCYL1, AHNAK, AIG1, AK3, AKAP12, AKAP9, AKR1A1, AKR1B1, AKR1C1, AMD1, ANAPC5, ANGPT1, ANGPT2, ANKRD11, ANKRD12, ANP32B, ANTXR1, ANXA1, ANXA2, ANXA5, ANXA6, AP2B1, AP2S1, APCDD1, APLP2, APOD, APOE, APOLD1, APP, ARF4, ARHGAP1, ARHGAP29, ARHGAP42, ARHGDIA, ARHGDIB, ARHGEF12, ARID4B, ARID5B, ARL2BP, ARL3, ARL4C, ARL6IP5, ARLN, ARPC2, ARPC5, ASAH1, ASAP1, ASH1L, ASPH, ASPN, ATF3, ATF4, ATF6, ATOX1, ATP1A1, ATP2A2, ATP2B4, ATP5F1B, ATP5F1D, ATP5MC3, ATP5ME, ATP5MF, ATP5MK, ATP5PB, ATP5PD, ATP5PF, ATP5PO, ATP6AP2, ATP6V0B, ATP6V0E1, ATRX, B2M, B3GNT2, BACE1, BACE2, BASP1, BAZ1B, BAZ2B, BBLN, BDP1, BGN, BHLHE40, BICC1, BLOC1S1, BLOC1S6, BMP1, BMP4, BMPR2, BNIP3, BNIP3L, BOD1L1, BPGM, BPTF, BRD4, BRD7, BRI3, BST2, BTG1, BTG3, BZW1, C11orf96, C12orf75, C1QBP, C1R, C1S, C1orf122, C3, C5orf46, CALCOCO2, CALD1, CALM1, CALM2, CALR, CALU, CAMK2N1, CAMSAP2, CAP1, CAPZB, CASP4, CAV1, CAV2, CAVIN1, CAVIN2, CAVIN3, CBX1, CBX3, CCDC102B, CCDC174, CCDC186, CCDC25, CCDC3, CCDC68, CCDC80, CCDC88A, CCL11, CCL2, CCL21, CCL22, CCL5, CCN1, CCN2, CCND1, CCND2, CCNI, CCNL1, CCT6A, CD151, CD164, CD248, CD276, CD302, CD46, CD55, CD59, CD63, CD74, CD81, CD82, CD99, CDC40, CDC42, CDC42BPA, CDH11, CDH6, CDV3, CEBPB, CEBPD, CERCAM, CETN2, CFAP36, CFAP97, CFH, CFL1, CHCHD10, CHD3, CHD4, CHD9, CHI3L1, CHMP2B, CHN1, CHPF, CHSY1, CIRBP, CISD1, CKAP4, CLEC11A, CLEC2B, CLIC1, CLIC4, CLMP, CLTA, CLTC, CLU, CMTM3, CNBP, CNN2, CNN3, COL10A1, COL11A1, COL12A1, COL14A1, COL18A1, COL1A1, COL1A2, COL3A1, COL4A1, COL4A2, COL5A1, COL5A2, COL5A3, COL6A1, COL6A2, COL6A3, COL7A1, COL8A1, COLGALT1, COPA, COPB2, COPE, COPS2, COPZ2, COTL1, COX14, COX4I1, COX4I2, COX5A, COX5B, COX6B1, COX7A1, COX7A2, COX7B, COXFA4, COXFA4L2, CPNE1, CPNE3, CPQ, CRABP1, CREB3L1, CRIM1, CRIP2, CRISPLD2, CRYAB, CSDE1, CSGALNACT2, CSNK1A1, CSPG4, CSRP1, CSRP2, CST1, CST3, CST4, CSTB, CTDSPL, CTHRC1, CTNNA1, CTSA, CTSB, CTSC, CTSD, CTSK, CTSL, CTSO, CTSS, CUL5, CUTA, CWF19L2, CXCL1, CXCL11, CXCL12, CXCL14, CXCL2, CXCL3, CXCL6, CXXC5, CYBA, CYC1, CYCS, CYGB, CYSTM1, DAB2, DAD1, DAP, DAZAP2, DCAF6, DCBLD2, DCN, DDIT4, DDR2, DDT, DDX24, DDX27, DDX5, DEGS1, DESI2, DHRS7, DHX36, DIAPH2, DIO2, DKK3, DLC1, DNAJB1, DNAJC1, DNAJC11, DNAJC3, DNPH1, DPP4, DPT, DPYSL2, DPYSL3, DST, DSTN, DUSP1, DUSP11, DUSP12, DYNC1H1, DYNC1I2, DYNLL1, DYNLT1, EBAG9, EBF1, ECE1, ECH1, ECHS1, ECM1, EDF1, EDIL3, EDNRA, EEA1, EEF1A1, EEF1B2, EEF1D, EEF2, EFEMP1, EFEMP2, EGFL6, EGFLAM, EGR1, EHD2, EI24, EIF1B, EIF2AK2, EIF2AK4, EIF3F, EIF3H, EIF3K, EIF4A2, EIF4A3, EIF4E2, EIF4G1, EIF4G3, EIF5, ELF2, ELK3, EMC3, EMILIN1, EML4, EMP1, EMP2, EMP3, ENAH, ENC1, ENG, ENO1, ENO2, ENPEP, ENY2, EPAS1, EPB41L1, EPB41L2, EPS8, ERH, ERLEC1, ERRFI1, ESAM, ESF1, ETS1, ETV1, F2R, F2RL2, FADS1, FADS2, FAM114A1, FAM120A, FAM13C, FAM204A, FAP, FARP1, FAT1, FAU, FBLIM1, FBLN1, FBLN2, FBLN5, FBN1, FBXO9, FCGRT, FERMT2, FEZ2, FGF7, FGFR1, FHL2, FILIP1, FILIP1L, FKBP10, FKBP14, FKBP2, FKBP7, FLNA, FLOT1, FMO2, FMOD, FN1, FNBP4, FNDC1, FNDC3B, FOS, FOSB, FOXP1, FOXS1, FRMD6, FRZB, FSTL1, FTH1, FTL, FUCA2, FXYD5, FYRD1, GABARAPL2, GADD45A, GADD45B, GADD45G, GADD45GIP1, GBP1, GBP2, GBP3, GCC2, GDF11, GDF7, GGT5, GINM1, GJA4, GJC1, GLG1, GLIPR1, GLRX, GLRX5, GLT8D2, GLUL, GMFG, GNAI2, GNAS, GNB1, GNG11, GOLGA4, GOLGB1, GOLIM4, GOLM2, GOPC, GPI, GPM6B, GPNMB, GPX1, GPX2, GPX3, GPX4, GPX8, GREM1, GRK5, GSN, GSTM3, GSTO1, GTF3C6, GUCY1A1, GUCY1A2, GUCY1B1, GUK1, GUSB, H1-10, H1-4, H2AJ, H2AZ1, H3-3B, H4C3, HACD3, HADHA, HAS2, HCFC1R1, HDGFL3, HDLBP, HEBP2, HECTD1, HERPUD1, HES1, HES4, HEXB, HGF, HIF1A, HIGD1B, HIGD2A, HINT1, HIP1, HLA-A, HLA-B, HLA-E, HLA-F, HM13, HMGN1, HMGN2, HMGN3, HNRNPA0, HNRNPDL, HNRNPM, HNRNPUL1, HOOK3, HSP90AA1, HSP90AB1, HSP90B1, HSPA1A, HSPA8, HSPB1, HSPE1, HSPH1, HTRA3, ICAM1, ID1, ID2, ID3, IER2, IER3, IFI16, IFI27, IFI27L2, IFI35, IFI6, IFIT3, IFITM1, IFT57, IGFBP3, IGFBP4, IGFBP5, IGFBP7, IL1R1, IL24, IL32, IL6ST, IL7R, ILK, INAFM1, INHBA, IQGAP1, IRAG1, IRF1, ISLR, ISLR2, ITGA1, ITGA11, ITGA4, ITGA5, ITGAV, ITGB1, ITGB5, ITGBL1, ITIH5, ITM2B, ITM2C, ITPR2, ITPRIPL2, ITSN1, ITSN2, IWS1, JAG1, JAK1, JTB, JUN, JUNB, JUND, KANK2, KAT6B, KDELR1, KDELR2, KDELR3, KDM5A, KDSR, KIAA0040, KIFAP3, KIRREL1, KLF10, KLF6, KLF9, KLK10, KMT2A, KMT2E, KNOP1, KPNB1, KRT10, KRT17, KRT18, LACTB, LAMA2, LAMA4, LAMB1, LAMB2, LAMC1, LAMTOR4, LAPTM4A, LAPTM4B, LARP1, LARS1, LASP1, LAYN, LBH, LDHA, LDHB, LEPROT, LGALS1, LGALS3, LGALS3BP, LGMN, LHFPL6, LIMA1, LIMS1, LITAF, LMAN1, LMCD1, LMNA, LMO4, LMOD1, LOX, LOXL2, LPAR6, LPP, LRP1, LRP10, LRPAP1, LRRC32, LRRFIP1, LRRFIP2, LSAMP, LTBP1, LTBP2, LUM, LY6E, LYPD1, MACF1, MACROH2A1, MAF, MAF1, MAFB, MAGED1, MAGED2, MAN1A2, MAP1A, MAP1B, MAP1LC3A, MAP1LC3B, MAP3K13, MAP3K20, MAP3K5, MAP4, MAP4K4, MARCKS, MARCKSL1, MBNL1, MCAM, MCFD2, MDK, MED4, MEF2C, METTL26, METTL9, MFAP4, MFAP5, MFF, MFGE8, MGLL, MGP, MGST3, MIA3, MICAL2, MICOS13, MIER1, MLEC, MME, MMP1, MMP11, MMP14, MMP2, MMP21, MMP23B, MMP3, MMP9, MORF4L2, MPRIP, MPZL1, MRC2, MRPL20, MRPL21, MRPL33, MRPL34, MRPL36, MRPL55, MRPL57, MRPS21, MRPS5, MRPS6, MSN, MSRB2, MSRB3, MT-ATP6, MT-ATP8, MT-CO1, MT-CO2, MT-CO3, MT-CYB, MT-ND1, MT-ND2, MT-ND3, MT-ND6, MT1E, MT1X, MT2A, MTDH, MTHFD2, MTPN, MX1, MXRA5, MXRA8, MYADM, MYDGF, MYH10, MYH9, MYL6, MYL9, MYLK, MYO10, MYO1B, MYO1C, MYOF, MZT2A, N4BP2L2, NAA38, NAP1L1, NARS1, NASP, NAV1, NBL1, NCOA7, NDFIP1, NDN, NDUFA1, NDUFA12, NDUFA13, NDUFA2, NDUFA6, NDUFAB1, NDUFAF2, NDUFB2, NDUFB4, NDUFB7, NDUFB8, NDUFB9, NDUFC1, NDUFC2, NDUFS6, NDUFS7, NEGR1, NEMF, NENF, NES, NEXN, NFE2L2, NFIC, NFIX, NFKBIA, NFKBIZ, NID1, NID2, NIN, NINJ1, NME1, NME3, NME4, NMT1, NNMT, NOL8, NOP56, NOTCH3, NPC2, NR2F1, NR2F2, NRBP1, NREP, NSA2, NSD3, NTM, NUCB1, NUCB2, NUPR1, OAZ1, OAZ2, ODF2L, OLFML2A, OLFML2B, OLFML3, OR51E1, OS9, OSBPL8, OST4, OSTC, P3H4, P4HA1, P4HA2, P4HB, PABPC4, PAG1, PAK2, PALLD, PAM, PAPSS2, PARP1, PARP9, PARVA, PBX1, PCBP2, PCDH7, PCM1, PCMTD1, PDCD10, PDCD5, PDGFA, PDGFRA, PDGFRB, PDIA4, PDIA6, PDLIM1, PDLIM3, PDLIM4, PDLIM5, PDLIM7, PDPN, PDXDC1, PEAK1, PEBP1, PERP, PFDN4, PFDN5, PFN1, PGF, PGK1, PGRMC1, PHACTR2, PHAX, PHF3, PHLDA1, PHLDA2, PHPT1, PID1, PIK3R1, PKIG, PKM, PLAAT4, PLAC9, PLAT, PLAU, PLD3, PLEKHA5, PLIN2, PLIN3, PLOD1, PLOD2, PLPP1, PLSCR1, PLXDC1, PLXDC2, PMAIP1, PMEPA1, PMP22, PNISR, PNRC1, PODN, POLR2G, POLR2L, POLR3G, POMP, POSTN, PPDPF, PPFIBP1, PPIA, PPIC, PPM1G, PPP1CA, PPP1R12A, PPP1R14A, PPP1R15A, PRAF2, PRDM1, PRDX1, PRDX2, PRDX4, PRKCSH, PRKDC, PRNP, PRP4K, PRPF38B, PRRC2B, PRRC2C, PRSS23, PSAP, PSEN1, PSENEN, PSMA4, PSMA7, PSMB5, PSMC1, PSMD1, PSMD2, PSMD7, PSME1, PSME3IP1, PSMF1, PTBP1, PTGDS, PTK7, PTMA, PTMS, PTP4A1, PTP4A2, PTP4A3, PTPN1, PTPN12, PTPRA, PTTG1IP, PWP1, PXDN, QPRT, R3HDM2, RAB13, RAB14, RAB1A, RAB31, RAB34, RABAC1, RABEP1, RAC1, RAD21, RAI14, RALA, RALB, RALBP1, RALY, RAP1B, RARRES2, RB1CC1, RBBP6, RBFOX2, RBM17, RBM39, RBM8A, RBMS3, RBMX, RBPJ, RBPMS, RCN1, RCN2, RCN3, RCSD1, RECQL, REEP3, REST, REX1BD, RGCC, RGS16, RGS2, RGS21, RGS5, RHEB, RHOA, RHOBTB3, RHOC, RHOQ, RIF1, RIN2, RND3, RNF145, RNF181, RNMT, ROBO1, ROBO2, ROCK1, ROCK2, RPL11, RPL12, RPL13, RPL13A, RPL14, RPL15, RPL18, RPL21, RPL22, RPL23, RPL23A, RPL26L1, RPL27A, RPL28, RPL3, RPL30, RPL31, RPL34, RPL35A, RPL37A, RPL38, RPL41, RPL5, RPL8, RPLP0, RPLP1, RPS11, RPS12, RPS18, RPS20, RPS23, RPS24, RPS25, RPS27, RPS27A, RPS27L, RPS28, RPS29, RPS3, RPS4Y1, RPS5, RPS8, RPS9, RRAS, RRBP1, RSBN1L, RSF1, RSL1D1, RSRC1, RSU1, RTF1, RTL8C, RTRAF, RUNX1, RUNX1T1, S100A10, S100A13, S100A16, S100A2, S100A4, S100A6, S100A9, S1PR3, SAMD11, SARAF, SAT1, SBDS, SCAF11, SCARB2, SCFD1, SCP2, SDAD1, SDC1, SDC2, SDF4, SEC11A, SEC13, SEC31A, SEC61A1, SEC61B, SEC61G, SEC62, SEC63, SELENOF, SELENOM, SELENOW, SEMA5A, SENP6, SERF2, SERINC1, SERINC2, SERINC3, SERP1, SERPINB1, SERPINB6, SERPINE1, SERPINE2, SERPINF1, SERPING1, SERPINH1, SETX, SF3B6, SFRP2, SGCB, SH3BGRL, SH3BGRL3, SH3GLB1, SH3KBP1, SH3PXD2A, SIGMAR1, SLC16A3, SLC25A3, SLC25A5, SLC2A6, SLC38A2, SLC39A6, SLC39A7, SLC40A1, SLC44A1, SLC5A3, SLIT3, SLK, SLU7, SMARCA2, SMARCA5, SMARCC1, SMC1A, SMC3, SMC4, SMC5, SMC6, SMIM7, SMOC2, SMTN, SNAI2, SNRPG, SNX6, SNX9, SOD2, SOD3, SOX4, SPARC, SPARCL1, SPATS2L, SPCS1, SPCS2, SPECC1, SPEN, SPHK1, SPIN1, SPON1, SPON2, SPP1, SPPL2A, SPRY1, SPTBN1, SPTY2D1, SQSTM1, SRA1, SREK1IP1, SRPRA, SRRM2, SRSF5, SSPN, SSR1, SSR3, SSR4, SSRP1, ST13, STAG2, STAMBPL1, STAT1, STAT2, STAU1, STEAP1, STING1, STK17A, STMN1, STMP1, STOM, SUB1, SUCLG1, SUDS3, SUGCT, SULF1, SURF4, SUZ12, SVIL, SYF2, SYNCRIP, SYNE2, SYTL2, TACC1, TAGLN, TAGLN2, TALDO1, TANK, TAOK1, TAPBP, TBCA, TBCB, TBX2, TBX21, TBX3, TCEA1, TCEAL3, TCEAL4, TCEAL9, TCERG1, TCF12, TCF4, TDO2, TES, TFPI, TGFB1I1, TGFBI, TGOLN2, THBS1, THBS2, THOC7, THY1, TIMP1, TIMP2, TIMP3, TLE5, TLN1, TM9SF2, TM9SF3, TMA16, TMCO1, TMED2, TMED9, TMEM147, TMEM14B, TMEM14C, TMEM165, TMEM167A, TMEM176A, TMEM176B, TMEM179B, TMEM204, TMEM205, TMEM230, TMEM258, TMEM263, TMEM45A, TMEM59, TMEM87A, TMEM98, TMOD3, TMX4, TNFAIP6, TNFRSF12A, TNFSF10, TNIP1, TNKS, TNRC6A, TNRC6B, TNS1, TNS3, TOMM20, TOMM7, TOP1, TPI1, TPM1, TPM2, TPM4, TPPP3, TPR, TPT1, TRA2B, TRAM2, TRAPPC2L, TRDMT1, TRIB2, TRIP11, TRPC6, TSC22D1, TSLIG3A, TSPAN3, TSPAN4, TSPAN9, TSPO, TTC3, TTC31, TUBA1A, TUBA1B, TUBA1C, TUBB, TUBB6, TUT4, TWIST2, TXN, TXN2, TXNIP, UACA, UBA1, UBB, UBC, UBE2B, UBE2E2, UBE2E3, UBE2L6, UBTF, UBXN1, UFM1, UGCG, UQCC2, UQCRFS1, UQCRH, UQCRQ, USO1, UTP11, UTRN, UXT, VAMP2, VAMP5, VCAM1, VCAN, VCL, VCP, VDAC1, VEZF1, VIM, VKORC1, VMP1, VPS13C, VPS28, VSTM4, WARS1, WASF2, WASL, WBP11, WDR1, WDR11, WDR45B, WDR82, WDR83OS, WFDC1, WFDC11, WIPF1, WLS, WNT2, WNT5A, WSB1, XAF1, XBP1, XPC, XRCC5, XRN2, YBX3, YIF1A, YIPF3, YIPF5, YTHDC1, YWHAB, YWHAH, ZBTB20, ZBTB38, ZC3H13, ZCCHC17, ZEB1, ZEB2, ZFAND5, ZFHX3, ZFP36, ZFP36L1, ZFP36L2, ZKSCAN1, ZMAT2, ZMIZ1, ZNF22, ZNF503, ZNF638, ZYX

Column: 42255_2026_1514_MOESM3_ESM.xlsx-Supplementary_Table_13-Unnamed_7
Genes (1370): A2M, ABCC9, ACAN, ACAP2, ACBD3, ACSL4, ACTA2, ACTB, ACTG1, ACTG2, ACTN1, ACTN4, ACTR2, ACTR3, ADAM12, ADAMTS12, ADAMTS2, ADAMTS4, ADAP2, ADD1, ADD3, ADGRA2, ADGRF5, ADIRF, ADM, AEBP1, AFG3L2, AGTRAP, AHCYL1, AHNAK, AIG1, AK3, AKAP12, AKAP9, AKR1A1, AKR1B1, AKR1C1, AMD1, ANAPC5, ANGPT1, ANGPT2, ANKRD11, ANKRD12, ANP32B, ANTXR1, ANXA1, ANXA2, ANXA5, ANXA6, AP2B1, AP2S1, APCDD1, APLP2, APOD, APOE, APOLD1, APP, ARF4, ARHGAP1, ARHGAP29, ARHGAP42, ARHGDIA, ARHGDIB, ARHGEF12, ARID4B, ARID5B, ARL2BP, ARL3, ARL4C, ARL6IP5, ARLN, ARPC2, ARPC5, ASAH1, ASAP1, ASH1L, ASPH, ASPN, ATF3, ATF4, ATF6, ATOX1, ATP1A1, ATP2A2, ATP2B4, ATP5F1B, ATP5F1D, ATP5MC3, ATP5ME, ATP5MF, ATP5MK, ATP5PB, ATP5PD, ATP5PF, ATP5PO, ATP6AP2, ATP6V0B, ATP6V0E1, ATRX, B2M, B3GNT2, BACE1, BACE2, BASP1, BAZ1B, BAZ2B, BBLN, BDP1, BGN, BHLHE40, BICC1, BLOC1S1, BLOC1S6, BMP1, BMP4, BMPR2, BNIP3, BNIP3L, BOD1L1, BPGM, BPTF, BRD4, BRD7, BRI3, BST2, BTG1, BTG3, BZW1, C11orf96, C12orf75, C1QBP, C1R, C1S, C1orf122, C3, C5orf46, CALCOCO2, CALD1, CALM1, CALM2, CALR, CALU, CAMK2N1, CAMSAP2, CAP1, CAPZB, CASP4, CAV1, CAV2, CAVIN1, CAVIN2, CAVIN3, CBX1, CBX3, CCDC102B, CCDC174, CCDC186, CCDC25, CCDC3, CCDC68, CCDC80, CCDC88A, CCL11, CCL2, CCL5, CCN1, CCN2, CCND1, CCND2, CCNI, CCNL1, CCT6A, CD151, CD164, CD248, CD276, CD302, CD46, CD55, CD59, CD63, CD74, CD81, CD82, CD99, CDC40, CDC42, CDC42BPA, CDH11, CDH6, CDV3, CEBPB, CEBPD, CERCAM, CETN2, CFAP36, CFAP97, CFH, CFL1, CHCHD10, CHD3, CHD4, CHD9, CHI3L1, CHMP2B, CHN1, CHPF, CHSY1, CIRBP, CISD1, CKAP4, CLEC11A, CLEC2B, CLIC1, CLIC4, CLMP, CLTA, CLTC, CLU, CMTM3, CNBP, CNN2, CNN3, COL10A1, COL11A1, COL12A1, COL14A1, COL18A1, COL1A1, COL1A2, COL3A1, COL4A1, COL4A2, COL5A1, COL5A2, COL5A3, COL6A1, COL6A2, COL6A3, COL7A1, COL8A1, COLGALT1, COPA, COPB2, COPE, COPS2, COPZ2, COTL1, COX14, COX4I1, COX4I2, COX5A, COX5B, COX6B1, COX7A1, COX7A2, COX7B, COXFA4, COXFA4L2, CPNE1, CPNE3, CPQ, CRABP1, CREB3L1, CRIM1, CRIP2, CRISPLD2, CRYAB, CSDE1, CSGALNACT2, CSNK1A1, CSPG4, CSRP1, CSRP2, CST1, CST3, CST4, CSTB, CTDSPL, CTHRC1, CTNNA1, CTSA, CTSB, CTSC, CTSD, CTSK, CTSL, CTSO, CTSS, CUL5, CUTA, CWF19L2, CXCL1, CXCL14, CXCL2, CXCL3, CXCL6, CXXC5, CYBA, CYC1, CYCS, CYGB, CYSTM1, DAB2, DAD1, DAP, DAZAP2, DCAF6, DCBLD2, DCN, DDIT4, DDR2, DDT, DDX24, DDX27, DDX5, DEGS1, DESI2, DHRS7, DHX36, DIAPH2, DIO2, DKK3, DLC1, DNAJB1, DNAJC1, DNAJC3, DNPH1, DPP4, DPT, DPYSL2, DPYSL3, DST, DSTN, DUSP1, DYNC1H1, DYNC1I2, DYNLL1, DYNLT1, EBAG9, EBF1, ECE1, ECH1, ECHS1, ECM1, EDF1, EDIL3, EDNRA, EEA1, EEF1A1, EEF1B2, EEF1D, EEF2, EFEMP1, EFEMP2, EGFL6, EGFLAM, EGR1, EHD2, EI24, EIF1B, EIF2AK2, EIF2AK4, EIF3F, EIF3H, EIF3K, EIF4A2, EIF4A3, EIF4E2, EIF4G1, EIF4G3, EIF5, ELF2, ELK3, EMC3, EMILIN1, EML4, EMP1, EMP2, EMP3, ENAH, ENC1, ENG, ENO1, ENO2, ENPEP, ENY2, EPAS1, EPB41L1, EPB41L2, EPS8, ERH, ERLEC1, ERRFI1, ESAM, ESF1, ETS1, ETV1, F2R, F2RL2, FADS1, FADS2, FAM114A1, FAM120A, FAM13C, FAM204A, FAP, FARP1, FAT1, FAU, FBLIM1, FBLN1, FBLN2, FBLN5, FBN1, FBXO9, FCGRT, FERMT2, FEZ2, FGF7, FGFR1, FHL2, FILIP1, FILIP1L, FKBP10, FKBP14, FKBP2, FKBP7, FLNA, FLOT1, FMO2, FMOD, FN1, FNBP4, FNDC1, FNDC3B, FOS, FOSB, FOXP1, FOXS1, FRMD6, FRZB, FSTL1, FTH1, FTL, FUCA2, FXYD5, FYRD1, GABARAPL2, GADD45A, GADD45B, GADD45G, GADD45GIP1, GBP1, GBP2, GBP3, GCC2, GGT5, GINM1, GJA4, GJC1, GLG1, GLIPR1, GLRX, GLRX5, GLT8D2, GLUL, GMFG, GNAI2, GNAS, GNB1, GNG11, GOLGA4, GOLGB1, GOLIM4, GOLM2, GOPC, GPI, GPM6B, GPNMB, GPX1, GPX2, GPX3, GPX4, GPX8, GREM1, GRK5, GSN, GSTM3, GSTO1, GTF3C6, GUCY1A1, GUCY1A2, GUCY1B1, GUK1, GUSB, H1-10, H1-4, H2AJ, H2AZ1, H3-3B, H4C3, HACD3, HADHA, HAS2, HCFC1R1, HDGFL3, HDLBP, HEBP2, HECTD1, HERPUD1, HES1, HES4, HEXB, HGF, HIF1A, HIGD1B, HIGD2A, HINT1, HIP1, HLA-A, HLA-B, HLA-E, HLA-F, HM13, HMGN1, HMGN2, HMGN3, HNRNPA0, HNRNPDL, HNRNPM, HNRNPUL1, HOOK3, HSP90AA1, HSP90AB1, HSP90B1, HSPA1A, HSPA8, HSPB1, HSPE1, HSPH1, HTRA3, ICAM1, ID1, ID2, ID3, IER2, IER3, IFI16, IFI27, IFI27L2, IFI35, IFI6, IFIT3, IFITM1, IFT57, IGFBP3, IGFBP4, IGFBP5, IGFBP7, IL1R1, IL24, IL32, IL6ST, IL7R, ILK, INAFM1, INHBA, IQGAP1, IRAG1, IRF1, ISLR, ITGA1, ITGA4, ITGA5, ITGAV, ITGB1, ITGB5, ITGBL1, ITIH5, ITM2B, ITM2C, ITPR2, ITPRIPL2, ITSN1, ITSN2, IWS1, JAG1, JAK1, JTB, JUN, JUNB, JUND, KANK2, KAT6B, KDELR1, KDELR2, KDELR3, KDM5A, KDSR, KIAA0040, KIFAP3, KIRREL1, KLF10, KLF6, KLF9, KMT2A, KMT2E, KNOP1, KPNB1, KRT10, KRT17, KRT18, LACTB, LAMA2, LAMA4, LAMB1, LAMB2, LAMC1, LAMTOR4, LAPTM4A, LAPTM4B, LARP1, LARS1, LASP1, LAYN, LBH, LDHA, LDHB, LEPROT, LGALS1, LGALS3, LGALS3BP, LGMN, LHFPL6, LIMA1, LIMS1, LITAF, LMAN1, LMCD1, LMNA, LMO4, LMOD1, LOX, LOXL2, LPAR6, LPP, LRP1, LRP10, LRPAP1, LRRC32, LRRFIP1, LRRFIP2, LSAMP, LTBP1, LTBP2, LUM, LY6E, LYPD1, MACF1, MACROH2A1, MAF, MAFB, MAGED1, MAGED2, MAN1A2, MAP1A, MAP1B, MAP1LC3A, MAP1LC3B, MAP3K13, MAP3K20, MAP3K5, MAP4, MAP4K4, MARCKS, MARCKSL1, MBNL1, MCAM, MCFD2, MDK, MED4, MEF2C, METTL26, METTL9, MFAP4, MFAP5, MFF, MFGE8, MGLL, MGP, MGST3, MIA3, MICAL2, MICOS13, MIER1, MLEC, MME, MMP1, MMP11, MMP14, MMP2, MMP3, MMP9, MORF4L2, MPRIP, MPZL1, MRC2, MRPL20, MRPL21, MRPL33, MRPL34, MRPL36, MRPL55, MRPL57, MRPS21, MRPS5, MRPS6, MSN, MSRB2, MSRB3, MT-ATP6, MT-ATP8, MT-CO1, MT-CO2, MT-CO3, MT-CYB, MT-ND1, MT-ND2, MT-ND3, MT-ND6, MT1E, MT1X, MT2A, MTDH, MTHFD2, MTPN, MX1, MXRA5, MXRA8, MYADM, MYDGF, MYH10, MYH9, MYL6, MYL9, MYLK, MYO10, MYO1B, MYO1C, MYOF, MZT2A, N4BP2L2, NAA38, NAP1L1, NARS1, NASP, NAV1, NBL1, NCOA7, NDFIP1, NDN, NDUFA1, NDUFA12, NDUFA13, NDUFA2, NDUFA6, NDUFAB1, NDUFAF2, NDUFB2, NDUFB4, NDUFB7, NDUFB8, NDUFB9, NDUFC1, NDUFC2, NDUFS6, NDUFS7, NEGR1, NEMF, NENF, NES, NEXN, NFE2L2, NFIC, NFIX, NFKBIA, NFKBIZ, NID1, NID2, NIN, NINJ1, NME1, NME3, NME4, NMT1, NNMT, NOL8, NOP56, NOTCH3, NPC2, NR2F1, NR2F2, NRBP1, NREP, NSA2, NSD3, NTM, NUCB1, NUCB2, NUPR1, OAZ1, OAZ2, ODF2L, OLFML2A, OLFML2B, OLFML3, OR51E1, OS9, OSBPL8, OST4, OSTC, P3H4, P4HA1, P4HA2, P4HB, PABPC4, PAG1, PAK2, PALLD, PAM, PAPSS2, PARP1, PARP9, PARVA, PBX1, PCBP2, PCDH7, PCM1, PCMTD1, PDCD10, PDCD5, PDGFA, PDGFRA, PDGFRB, PDIA4, PDIA6, PDLIM1, PDLIM3, PDLIM4, PDLIM5, PDLIM7, PDPN, PDXDC1, PEAK1, PEBP1, PERP, PFDN4, PFDN5, PFN1, PGF, PGK1, PGRMC1, PHACTR2, PHAX, PHF3, PHLDA1, PHLDA2, PHPT1, PID1, PIK3R1, PKIG, PKM, PLAAT4, PLAC9, PLAT, PLAU, PLD3, PLEKHA5, PLIN2, PLIN3, PLOD1, PLOD2, PLPP1, PLSCR1, PLXDC1, PLXDC2, PMAIP1, PMEPA1, PMP22, PNISR, PNRC1, PODN, POLR2G, POLR2L, POMP, POSTN, PPDPF, PPFIBP1, PPIA, PPIC, PPM1G, PPP1CA, PPP1R12A, PPP1R14A, PPP1R15A, PRAF2, PRDM1, PRDX1, PRDX2, PRDX4, PRKCSH, PRKDC, PRNP, PRP4K, PRPF38B, PRRC2B, PRRC2C, PRSS23, PSAP, PSEN1, PSENEN, PSMA4, PSMA7, PSMB5, PSMC1, PSMD1, PSMD2, PSMD7, PSME1, PSME3IP1, PSMF1, PTBP1, PTGDS, PTK7, PTMA, PTMS, PTP4A1, PTP4A2, PTP4A3, PTPN1, PTPN12, PTPRA, PTTG1IP, PWP1, PXDN, QPRT, R3HDM2, RAB13, RAB14, RAB1A, RAB31, RAB34, RABAC1, RABEP1, RAC1, RAD21, RAI14, RALA, RALB, RALBP1, RALY, RAP1B, RARRES2, RB1CC1, RBBP6, RBFOX2, RBM17, RBM39, RBM8A, RBMS3, RBMX, RBPJ, RBPMS, RCN1, RCN2, RCN3, RCSD1, RECQL, REEP3, REST, REX1BD, RGCC, RGS16, RGS2, RGS5, RHEB, RHOA, RHOBTB3, RHOC, RHOQ, RIF1, RIN2, RND3, RNF145, RNF181, RNMT, ROBO1, ROBO2, ROCK1, ROCK2, RPL11, RPL12, RPL13, RPL13A, RPL14, RPL15, RPL18, RPL21, RPL22, RPL23, RPL23A, RPL26L1, RPL27A, RPL28, RPL3, RPL30, RPL31, RPL34, RPL35A, RPL37A, RPL38, RPL41, RPL5, RPL8, RPLP0, RPLP1, RPS11, RPS12, RPS18, RPS20, RPS23, RPS24, RPS25, RPS27, RPS27A, RPS27L, RPS28, RPS29, RPS3, RPS4Y1, RPS5, RPS8, RPS9, RRAS, RRBP1, RSBN1L, RSF1, RSL1D1, RSRC1, RSU1, RTF1, RTL8C, RTRAF, RUNX1, RUNX1T1, S100A10, S100A13, S100A16, S100A2, S100A4, S100A6, S100A9, S1PR3, SAMD11, SARAF, SAT1, SBDS, SCAF11, SCARB2, SCFD1, SCP2, SDAD1, SDC1, SDC2, SDF4, SEC11A, SEC13, SEC31A, SEC61A1, SEC61B, SEC61G, SEC62, SEC63, SELENOF, SELENOM, SELENOW, SEMA5A, SENP6, SERF2, SERINC1, SERINC2, SERINC3, SERP1, SERPINB1, SERPINB6, SERPINE1, SERPINE2, SERPINF1, SERPING1, SERPINH1, SETX, SF3B6, SFRP2, SGCB, SH3BGRL, SH3BGRL3, SH3GLB1, SH3KBP1, SH3PXD2A, SIGMAR1, SLC16A3, SLC25A3, SLC25A5, SLC2A6, SLC38A2, SLC39A6, SLC39A7, SLC40A1, SLC44A1, SLC5A3, SLIT3, SLK, SLU7, SMARCA2, SMARCA5, SMARCC1, SMC1A, SMC3, SMC4, SMC5, SMC6, SMIM7, SMOC2, SMTN, SNAI2, SNRPG, SNX6, SNX9, SOD2, SOD3, SOX4, SPARC, SPARCL1, SPATS2L, SPCS1, SPCS2, SPECC1, SPEN, SPHK1, SPIN1, SPON1, SPON2, SPP1, SPPL2A, SPRY1, SPTBN1, SPTY2D1, SQSTM1, SRA1, SREK1IP1, SRPRA, SRRM2, SRSF5, SSPN, SSR1, SSR3, SSR4, SSRP1, ST13, STAG2, STAMBPL1, STAT1, STAT2, STAU1, STEAP1, STING1, STK17A, STMN1, STMP1, STOM, SUB1, SUCLG1, SUDS3, SUGCT, SULF1, SURF4, SUZ12, SVIL, SYF2, SYNCRIP, SYNE2, SYTL2, TACC1, TAGLN, TAGLN2, TALDO1, TANK, TAOK1, TAPBP, TBCA, TBCB, TBX2, TBX3, TCEA1, TCEAL3, TCEAL4, TCEAL9, TCERG1, TCF12, TCF4, TDO2, TES, TFPI, TGFB1I1, TGFBI, TGOLN2, THBS1, THBS2, THOC7, THY1, TIMP1, TIMP2, TIMP3, TLE5, TLN1, TM9SF2, TM9SF3, TMA16, TMCO1, TMED2, TMED9, TMEM147, TMEM14B, TMEM14C, TMEM165, TMEM167A, TMEM176A, TMEM176B, TMEM179B, TMEM204, TMEM205, TMEM230, TMEM258, TMEM263, TMEM45A, TMEM59, TMEM87A, TMEM98, TMOD3, TMX4, TNFAIP6, TNFRSF12A, TNFSF10, TNIP1, TNRC6A, TNRC6B, TNS1, TNS3, TOMM20, TOMM7, TOP1, TPI1, TPM1, TPM2, TPM4, TPPP3, TPR, TPT1, TRA2B, TRAM2, TRAPPC2L, TRIB2, TRIP11, TRPC6, TSC22D1, TSLIG3A, TSPAN3, TSPAN4, TSPAN9, TSPO, TTC3, TUBA1A, TUBA1B, TUBA1C, TUBB, TUBB6, TUT4, TWIST2, TXN, TXN2, TXNIP, UACA, UBA1, UBB, UBC, UBE2B, UBE2E2, UBE2E3, UBE2L6, UBTF, UBXN1, UFM1, UGCG, UQCC2, UQCRFS1, UQCRH, UQCRQ, USO1, UTP11, UTRN, UXT, VAMP2, VAMP5, VCAM1, VCAN, VCL, VCP, VDAC1, VEZF1, VIM, VKORC1, VMP1, VPS13C, VPS28, VSTM4, WARS1, WASF2, WASL, WBP11, WDR1, WDR45B, WDR82, WDR83OS, WFDC1, WIPF1, WLS, WNT2, WNT5A, WSB1, XAF1, XBP1, XPC, XRCC5, XRN2, YBX3, YIF1A, YIPF3, YIPF5, YTHDC1, YWHAB, YWHAH, ZBTB20, ZBTB38, ZC3H13, ZCCHC17, ZEB1, ZEB2, ZFAND5, ZFHX3, ZFP36, ZFP36L1, ZFP36L2, ZKSCAN1, ZMAT2, ZMIZ1, ZNF22, ZNF503, ZNF638, ZYX

Column: 42255_2026_1514_MOESM3_ESM.xlsx-Supplementary_Table_15-Unnamed_7
Genes (1183): A2M, ABCC9, ABI3BP, ABL2, ACADVL, ACTA1, ACTA2, ACTB, ACTG1, ACTG2, ACTN1, ACTN4, ACTR2, ADAM12, ADAMTS1, ADAMTS2, ADAMTS4, ADIRF, ADM, AEBP1, AHNAK, AHR, AKR1C1, ALDOA, AMD1, ANAPC11, ANAPC16, ANGPT2, ANKRD10, ANKRD12, ANP32B, ANTXR1, ANXA1, ANXA2, ANXA5, AOPEP, AP2M1, AP2S1, APCDD1, APLP2, APOC1, APOD, APOE, APP, APRT, ARF1, ARF4, ARF6, ARGLU1, ARHGAP29, ARHGDIA, ARHGDIB, ARID5A, ARID5B, ARL6IP4, ARL6IP5, ARPC1B, ARPC2, ARPC3, ARPC5, ARRDC3, ASPN, ATF3, ATF4, ATOX1, ATP1A1, ATP1B3, ATP2A2, ATP5F1A, ATP5F1B, ATP5F1C, ATP5F1D, ATP5F1E, ATP5IF1, ATP5MC1, ATP5MC2, ATP5MC3, ATP5ME, ATP5MF, ATP5MG, ATP5MJ, ATP5MK, ATP5PD, ATP5PF, ATP5PO, ATP6V0B, ATP6V0E1, ATRAID, AURKAIP1, AXL, B2M, B4GALT1, BAG3, BANF1, BASP1, BBLN, BEX3, BGN, BHLHE40, BICC1, BLOC1S1, BMP1, BRD2, BRI3, BST2, BTF3, BTG1, BTG2, BTG3, C11orf58, C11orf96, C12orf57, C12orf75, C19orf53, C1QTNF1, C1R, C1S, C1orf122, C3, CALD1, CALM1, CALM2, CALR, CALU, CAMTA1, CANX, CAP1, CAPZA2, CAPZB, CAST, CAV1, CAVIN1, CAVIN3, CBX3, CCDC102B, CCDC107, CCDC80, CCDC85B, CCL19, CCL2, CCN1, CCN2, CCN5, CCNI, CCNL1, CCT4, CD151, CD248, CD44, CD47, CD55, CD59, CD63, CD74, CD81, CD9, CD99, CDC42, CDH11, CDKN1A, CEBPB, CEBPD, CERCAM, CFD, CFH, CFL1, CFL2, CH25H, CHCHD10, CHCHD2, CHD1, CHIC2, CHLSN, CHMP2A, CHMP4B, CHN1, CHURC1, CIRBP, CISD1, CITED2, CKAP4, CKB, CLEC11A, CLEC2B, CLIC1, CLIC4, CLK1, CLTA, CLTB, CLTC, CLU, CNBP, CNN1, CNN2, COL11A1, COL12A1, COL14A1, COL15A1, COL16A1, COL18A1, COL1A1, COL1A2, COL3A1, COL4A1, COL4A2, COL5A1, COL5A2, COL5A3, COL6A1, COL6A2, COL6A3, COMMD6, COPE, COPS9, COPZ2, COX14, COX17, COX20, COX4I1, COX4I2, COX5A, COX5B, COX6A1, COX6B1, COX6C, COX7A1, COX7A2, COX7B, COX7C, COX8A, COXFA4, COXFA4L2, CPE, CPEB4, CPQ, CPXM1, CRABP2, CRIP1, CRIP2, CRISPLD2, CRTAP, CRYAB, CSDE1, CSNK1A1, CSRNP1, CSRP1, CST3, CSTB, CTHRC1, CTNNB1, CTSB, CTSC, CTSH, CTSK, CTSL, CUTA, CXCL1, CXCL12, CXCL14, CXCL2, CXCL3, CYB5A, CYB5R3, CYBA, CYBRD1, CYCS, CYP1B1, DAB2, DAD1, DBI, DCN, DDAH2, DDIT4, DDT, DDX17, DDX18, DDX21, DDX24, DDX3X, DDX5, DEK, DES, DIO2, DLC1, DMD, DNAJA1, DNAJB1, DNAJB4, DNAJB6, DPT, DPYSL2, DRAP1, DST, DSTN, DUSP1, DYNC1I2, DYNLL1, DYNLRB1, EBF1, ECM1, EDF1, EDNRA, EEF1A1, EEF1B2, EEF1D, EFEMP1, EFEMP2, EGR1, EHD2, EID1, EIF1, EIF1AX, EIF1B, EIF2S2, EIF3E, EIF3F, EIF3G, EIF3H, EIF3J, EIF3K, EIF3L, EIF4A1, EIF4A2, EIF4A3, EIF4G2, EIF5, EIF5A, EIF5B, ELL2, ELOB, ELOC, EMILIN1, EMP1, EMP2, EMP3, EMX2, EN1, ENO1, ENY2, EPAS1, EPHX1, EPS8, ERH, ERRFI1, ESD, ETS1, FAM3C, FAP, FAU, FBLN1, FBLN2, FBLN5, FBN1, FBXO32, FCGRT, FERMT2, FGF7, FGFR1, FHL1, FILIP1L, FIS1, FKBP10, FKBP1A, FKBP2, FKBP8, FKBP9, FLNA, FLNC, FMOD, FN1, FNBP1, FOS, FOSB, FOSL2, FOXN3, FRMD6, FSTL1, FTH1, FTL, FUS, FXYD1, FXYD5, G0S2, GADD45A, GADD45B, GADD45GIP1, GALNT1, GAPDH, GAS1, GAS6, GDI2, GEM, GGT5, GJA1, GJA4, GLRX, GLUL, GNAI2, GNAS, GNG11, GNG5, GPBP1, GPNMB, GPX1, GPX3, GPX4, GRN, GSN, GSTO1, GSTP1, GUCY1A1, GUK1, GYPC, H2AJ, H2AZ1, H3-3A, H3-3B, HAS2, HCFC1R1, HDLBP, HERPUD1, HES1, HES4, HIF1A, HIGD2A, HINT1, HLA-A, HLA-B, HLA-E, HMGB1, HMGN1, HMGN2, HMOX1, HNRNPA0, HNRNPA1, HNRNPA2B1, HNRNPA3, HNRNPC, HNRNPDL, HNRNPH1, HNRNPH3, HNRNPK, HNRNPM, HNRNPU, HOPX, HP1BP3, HSBP1, HSP90AA1, HSP90AB1, HSP90B1, HSPA1A, HSPA1B, HSPA5, HSPA6, HSPA8, HSPB1, HSPB8, HSPD1, HSPE1, HSPG2, HSPH1, HTRA1, ICAM1, ID1, ID2, ID3, ID4, IER2, IER3, IER5, IER5L, IFI16, IFI27, IFI27L2, IFI6, IFITM1, IFITM2, IFITM3, IFRD1, IGF1, IGFBP2, IGFBP4, IGFBP5, IGFBP6, IGFBP7, IGLL5, IK, IL1R1, IL32, IL6, IL6ST, ILK, INHBA, IQGAP1, IRAG1, IRF1, ISCU, ISG15, ISLR, ITGA1, ITGA7, ITGAV, ITGB1, ITGB5, ITM2B, JAG1, JAK1, JMJD1C, JTB, JUN, JUNB, JUND, KANK2, KCNE4, KCNMB1, KDELR1, KDELR2, KDM6B, KIF5B, KLF10, KLF2, KLF4, KLF6, KLF9, KRT10, KRT14, KRTCAP2, KTN1, LAMA4, LAMB1, LAMC1, LAMP1, LAMTOR1, LAMTOR5, LAP3, LAPTM4A, LBH, LDHA, LDHB, LGALS1, LGALS3, LGALS3BP, LGI4, LHFPL6, LIMA1, LMAN1, LMO4, LMOD1, LOX, LPP, LRP1, LSM7, LSP1, LTBP1, LUM, LY6E, MACF1, MAFB, MAFF, MAGED2, MAP1B, MAP1LC3A, MAP1LC3B, MAP3K20, MARCKS, MAT2A, MATR3, MBNL1, MCAM, MCL1, MDH2, MDK, MEDAG, MEF2A, MEF2C, METAP2, METRNL, MFAP2, MFAP4, MFGE8, MGP, MGST1, MGST3, MICOS10, MICOS13, MIDN, MIF, MINDY2, MMP11, MMP14, MMP2, MORF4L1, MORF4L2, MRC2, MRFAP1, MRPL20, MRPL33, MRPL41, MRPL51, MRPS21, MRPS6, MSN, MSRB3, MT-ATP6, MT-CO1, MT-CO2, MT-CO3, MT-CYB, MT-ND1, MT-ND2, MT-ND3, MT-ND4, MT-ND4L, MT-ND5, MT1A, MT1E, MT1F, MT1G, MT1M, MT1X, MT2A, MTCH1, MTDH, MXRA5, MXRA8, MYC, MYCBP2, MYDGF, MYH11, MYH9, MYL12A, MYL12B, MYL6, MYL9, MYLK, MYO1B, MYOCD, MZT2B, N4BP2L2, NAA38, NACA, NAMPT, NAP1L1, NBL1, NCOA7, NDUFA1, NDUFA11, NDUFA12, NDUFA13, NDUFA3, NDUFA6, NDUFAB1, NDUFB1, NDUFB10, NDUFB11, NDUFB2, NDUFB4, NDUFB7, NDUFB9, NDUFC1, NDUFC2, NDUFS5, NDUFS6, NDUFS8, NDUFV2, NEDD8, NENF, NEXN, NFE2L2, NFIA, NFIB, NFIC, NFIL3, NFIX, NFKB1, NFKBIA, NFKBIZ, NIBAN1, NICOL1, NID1, NME4, NNMT, NOP10, NOP53, NOTCH3, NPC2, NPM1, NR2F2, NR4A1, NR4A2, NREP, NSA2, NUCB1, NUCKS1, NUCLEOLIN, NUDC, NUDT4, NUPR1, OAZ1, OAZ2, OLFML3, OSR2, OST4, OSTC, P4HB, PA2G4, PABPC1, PABPC4, PALLD, PARK7, PBX1, PCBP1, PCBP2, PCNP, PCOLCE, PCP4, PDCD5, PDE4D, PDGFA, PDGFRA, PDGFRB, PDIA3, PDIA6, PDLIM1, PDLIM2, PDLIM3, PDLIM5, PDLIM7, PDPN, PEBP1, PET100, PFDN2, PFN1, PGK1, PGM5, PHLDA1, PHLDA2, PHPT1, PI16, PIM3, PKIG, PKM, PLA2G2A, PLAC9, PLAUR, PLEKHO1, PLIN2, PLN, PLP2, PLPP1, PLPP3, PLS3, PLSCR1, PLTP, PMEPA1, PMP22, PNISR, PNRC1, PODN, POLR2I, POLR2J, POLR2L, POMP, POSTN, PPA1, PPDPF, PPIA, PPIB, PPIC, PPIG, PPP1CB, PPP1R12A, PPP1R12B, PPP1R14A, PPP1R14B, PPP1R15A, PPP1R15B, PRDX2, PRDX4, PRDX5, PRDX6, PRELID1, PRKAR1A, PRMT2, PRNP, PRP4K, PRRC2C, PRRX1, PRRX2, PRSS23, PRUNE2, PSAP, PSMA7, PSMB1, PSMB3, PSMB6, PSMD8, PSME1, PSME2, PTGDS, PTGES, PTGES3, PTGS2, PTK7, PTMA, PTMS, PTN, PTP4A2, PTX3, RAB13, RAB1A, RAB2A, RAB31, RAB34, RAB7A, RABAC1, RAC1, RACK1, RAD23A, RAMP1, RAN, RANBP1, RAP1A, RAP1B, RARRES2, RASD1, RASL12, RASSF3, RBM3, RBM39, RBM8A, RBMS1, RBMX, RBP5, RBPJ, RBPMS, RBX1, RCN1, RCN3, REL, REV3L, REXO2, RGS16, RGS2, RGS5, RHEB, RHOB, RHOC, RND3, RNH1, ROCK1, ROMO1, RPL10, RPL10A, RPL12, RPL13, RPL13A, RPL14, RPL15, RPL17, RPL18A, RPL19, RPL21, RPL22, RPL22L1, RPL23, RPL23A, RPL26, RPL27, RPL27A, RPL28, RPL29, RPL3, RPL30, RPL31, RPL32, RPL35, RPL35A, RPL36, RPL36A, RPL36AL, RPL37, RPL37A, RPL38, RPL39, RPL4, RPL41, RPL5, RPL6, RPL7, RPL7A, RPL8, RPL9, RPLP0, RPLP2, RPS10, RPS11, RPS12, RPS13, RPS14, RPS15, RPS15A, RPS16, RPS18, RPS19, RPS2, RPS20, RPS21, RPS23, RPS24, RPS26, RPS27A, RPS27L, RPS28, RPS29, RPS3, RPS3A, RPS4X, RPS4Y1, RPS5, RPS6, RPS7, RPS8, RPS9, RPSA, RRAS, RRBP1, RSL24D1, RSRC2, RSRP1, RTF1, RTN4, RUNX1, RWDD1, S100A10, S100A11, S100A13, S100A16, S100A4, S100A6, S100A8, S100A9, SAA1, SAP18, SAR1A, SAT1, SBDS, SBSPON, SCX, SDC2, SDCBP, SEC11A, SEC31A, SEC61B, SEC61G, SEC62, SELENOH, SELENOK, SELENOM, SELENOP, SELENOS, SELENOW, SERBP1, SERF2, SERP1, SERPINE2, SERPINF1, SERPING1, SERPINH1, SERTAD1, SET, SF3B5, SF3B6, SFPQ, SFRP2, SGCA, SGK1, SH3BGRL, SH3BGRL3, SH3GLB1, SIVA1, SKP1, SLC25A3, SLC25A4, SLC25A5, SLC2A3, SLC38A1, SLC38A2, SLC39A14, SLC39A8, SLC3A2, SLC7A2, SLCO3A1, SLIRP, SLIT3, SLMAP, SMDT1, SMIM26, SMOC2, SMTN, SNAI2, SNRPB, SNRPD2, SNRPE, SNRPF, SNRPG, SNU13, SNX3, SOCS3, SOD1, SOD2, SOD3, SON, SORBS1, SORBS2, SOX4, SPARC, SPARCL1, SPATS2L, SPCS2, SPEG, SPON2, SPRY1, SQSTM1, SRPX, SRRM1, SRRM2, SRSF2, SRSF3, SRSF5, SRSF7, SSBP1, SSR2, SSR3, SSR4, ST13, STAT3, STEAP1, STEAP4, STMN2, STMP1, STOM, SUB1, SULF1, SULF2, SUMO2, SURF4, SVEP1, SVIL, SYF2, SYNM, SYNPO2, TACC1, TAF1D, TAGLN, TAGLN2, TBCA, TCEAL3, TCEAL4, TCEAL8, TCEAL9, TCF25, TCF4, TEAD1, TENT5A, TES, TFPI, TGFB1I1, TGFBI, TGFBR2, TGIF1, THBS1, THBS2, THY1, TIMM13, TIMP1, TIMP2, TIMP3, TINAGL1, TLE5, TLN1, TMA7, TMBIM6, TMED10, TMED2, TMED9, TMEM176A, TMEM176B, TMEM258, TMEM45A, TMEM50A, TMEM59, TMSB10, TMSB4X, TNC, TNFAIP2, TNFAIP3, TNFAIP6, TNS1, TOMM20, TOMM7, TOP1, TPI1, TPM1, TPM2, TPM3, TPM4, TPT1, TRA2B, TRAM1, TRIR, TSC22D1, TSC22D3, TSPAN4, TSPO, TTC3, TTLL7, TUBA1A, TUBA1B, TUBA1C, TUBB, TUBB2A, TUBB4B, TWIST1, TXN, TXNIP, TYMP, UAP1, UBA52, UBB, UBC, UBE2B, UBE2D3, UBL5, UBXN1, UGCG, UGP2, UQCR10, UQCRB, UQCRFS1, UQCRH, UQCRQ, UTRN, UXT, VAMP2, VAMP5, VAPA, VCAN, VCL, VDAC1, VDAC2, VGLL3, VIM, VKORC1, VMP1, VPS28, VPS29, VWA1, WDR1, WDR83OS, WFDC2, WSB1, WTAP, WWTR1, XBP1, YBX1, YBX3, YWHAB, YWHAE, YWHAG, YWHAH, YWHAQ, YWHAZ, ZC3H12A, ZEB2, ZFAND2A, ZFAND5, ZFHX3, ZFP36, ZFP36L1, ZFP36L2, ZNHIT1, ZYX
